Paper: PMC9771655
Gene lists read by software from the paper's tables and supplementary files (Rummagene). Names were converted to human gene symbols, whatever the organism studied; row order is not kept.

Column: DM2022-6429993.pdf-2-SCAF11
Genes (15): CASP1 CASP5 CASP8 CASP9 ELANE GSDMD NLRC4 NLRP1 NLRP2 NLRP3 NLRP6 NLRP7 NOD1 NOD2 PLCG1

Column: DM2022-6429993.pdf-76-Unnamed_0
Genes (8): AIM2 CASP1 CASP6 CASP8 CASP9 GSDMB GSDMD PRKACA
